Paper: PMC8379270
Gene lists read by software from the paper's tables and supplementary files (Rummagene). Names were converted to human gene symbols, whatever the organism studied; row order is not kept.

Column: mmc2.xlsx-Resistant_Genes-Resistant_Genes; mmc2.xlsx-Resistant_Genes-SV_Partners
Caption: Supplementary data 2
Genes (41): PCDH12, BCL9L, ALS2, TTC6, EPHB1, RIMS2, USP34, RNF213, TJP1, PCDHA6, ARHGAP33, TRIP12, PLEC, RELN, TTN, POLE, EGFR, MFHAS1, DNAH10, FREM1, SLC4A7, APC, KIAA0319, SCN7A, SLITRK2, DYNC1H1, TTLL7, PCDHB6, TDRD1, CASP8AP2, GALNT17, OR51B4, ELF2, FSTL5, RYR2, SHANK1, SMARCA4, ABL1, CMYA5, PRRC2A, DNAH6

Column: mmc2.xlsx-Sensistive_Genes-SensitiveGenes; mmc2.xlsx-Sensistive_Genes-SV_Partners
Caption: Supplementary data 2
Genes (130): TOP3A, BRCA2, ASIC2, SH3KBP1, DOCK8, OPTN, PEG3, CACNA1E, EPHA5, NOTCH1, LAMB2, PCDHGA2, ZNF608, CYP4F12, NRDC, ZDBF2, CTNND1, MUC17, TXLNB, STPG1, RBAK, MACF1, SORBS2, C3, ATXN2L, IFT140, ZNF804B, OPN4, MYO9A, PCDH10, PCDHA11, FMO1, GAA, UNC79, ADAM20, BRWD3, FAT3, THSD7B, DNAH17, IL1RAP, QSER1, CILP, SLIT2, GNAS, ULK1, DNAH10, FAT2, CDH23, NT5DC3, USP24, STAT3, SFMBT1, ABCB11, MYOCD, DLGAP2, CHD7, PPP1R26, ABCA5, VWF, RABGAP1L, CPSF3, GHR, TASOR2, ATP13A5, ADGRV1, MGAM, SCN5A, PCDHA8, HTR1B, ROBO2, SLC6A2, AMZ1, ANKS1B, AKAP13, ZNF462, ITGA2, DCHS2, MICALL2, CFTR, NRAP, FREM3, MYO18B, GLG1, ZFP28, ZNF839, SEC31A, TIAM2, ARHGAP19, SPHKAP, RB1, UBR5, USP19, INSL6, KRAS, ASTN2, MYBPC2, ASCC3, LRGUK, PLK1, ZSCAN23, PNLIPRP1, FHOD3, ITIH2, SLTM, ST18, TRAPPC12, ZNF418, FBXW10, DPP6, PAXBP1, PLCG1, ABCA6, MYO5A, IKZF1, PPP1R12B, MUC4, CNTN1, SCN3A, PLCH1, SLC9A8, MUC5B, PRRC2A, USP34, TRIP11, LIPC, KLHL1, AHNAK2, DENND6A, CEP290, SLC4A4

Column: mmc2.xlsx-Sheet2-symbol
Caption: Supplementary data 2
Genes (46): SFMBT1, DPP6, UBR5, COL22A1, CLCN1, C3, MUC5B, ADAMTS2, CTNND1, PIGZ, CEP290, FASN, PCDHA11, SLIT2, RNF220, TNK2, PLCH1, ROBO2, IGSF1, ZFPM2, SCAF4, RELN, EPHA5, LRGUK, TSC1, PPP1R9A, OBSCN, PCDH10, GAA, PKD2L1, MACF1, USP19, ANKS1B, MYO5A, CILP, FHOD3, DOT1L, TRPA1, SEZ6L, ZIM3, FMNL2, PCDHGA2, DLGAP2, PLCG1, MYH6, OR51F2

Column: mmc2.xlsx-Sheet2-symbol_1
Caption: Supplementary data 2
Genes (10): N4BP2, GUCY1A2, COL5A2, SCN7A, EGFR, PCDHA6, DNAH6, DNAH10, ADAMTSL3, NTM
